Paper: PMC10098020 (part 1 of 2)
Gene lists read by software from the paper's tables and supplementary files (Rummagene). Names were converted to human gene symbols, whatever the organism studied; row order is not kept.

Column: Table_1.XLSX-SFARI_AutDB_2023-Gene_Symbol
Caption: (e.g., ITPR1, NLGN1, NTRK2) or regulate processes affected in NDDs (e.g., CYP19A1, A2BP1, HSD17B10) (**Supplementary Table 1**)  Click here for additional data file
Genes (1374): SAMD11, CTNNB1, CDK5RAP2, VIL1, RLIM, CHD3, ATG7, DDHD2, NOVA2, TDO2, POT1, HDAC3, EIF4G1, SCAF4, DOCK1, DLG4, CACNA1G, AP1G1, NAALADL2, TAF1C, PAH, SPP2, TBC1D5, VAMP2, RAC1, ADSS2, TGM3, GRID1, ARHGAP11B, SRRM2, ABCE1, EXOC5, DUSP22, WDR26, NEO1, KCNMA1, ERBB4, ANP32A, AP1S2, RFX3, FRMPD4, PCDHAC1, CNTN3, CADM1, SLC38A10, PCDH15, CACNA1C, SMG6, SND1, SLC24A2, CELF4, PCDHA6, RERE, DLGAP3, GRPR, EPHB1, SYNE1, MUC12, RBM27, PCDHA3, ZMYND8, SNAP25, PCDHA12, NAV2, TLK2, PCCB, PCDHAC2, GNAI1, PBX1, DDX11, MYOZ1, AGO1, SLC7A3, CNTN4, SETDB2, FOXG1, SH3RF3, UPF2, DOLK, TM4SF20, ESRRB, ARHGEF9, PRKDC, SATB2, MTOR, SSRP1, PDCD1, SYN2, TBL1XR1, PINX1, SLC23A1, MYH9, KDM2B, RUNX1T1, WNT2, CYP27A1, PPP1R1B, PACS1, DLG2, RUSC2, INPP1, TCEAL1, EPPK1, KCNK7, DVL1, BRSK2, SEMA3F, UBAP2L, NRXN2, CTR9, CCT4, DAGLA, LNPK, CORO1A, PLAUR, SOD1, FBXO40, ST8SIA2, CEP290, PAX5, SLC27A4, GABRB3, ERBIN, GNA14, GGNBP2, WNT1, SOX5, EIF4E, DPYSL2, RFX7, BICRA, PLXNA1, CSNK1E, CAMTA2, IL17RA, SBF1, RSRC1, GABRB2, CHD7, DRD2, TRRAP, BIN1, SYNJ1, TERT, SIN3A, JAKMIP1, PTPN11, P2RX4, ARFGEF1, YEATS2, PALS2, TAF6, TLE3, TTN, SMARCA4, GSTM1, RAI1, MAPK12, OPRM1, UPB1, TUBGCP5, PSD3, FOXP2, PAK2, SLIT3, RIT2, SUCLG2, ZC3H4, USP7, DHCR7, XPO1, UBL7, TOP2B, HIVEP3, GRIK4, DST, PDE3B, PTBP2, ZBTB21, FGD1, MYO5C, FBXO33, ASS1, GRIK2, NXPH1, DPP4, CDH8, NACC1, KCND3, ROBO1, PTPN4, MAGEL2, DVL3, REEP3, WWP1, CSNK2A1, IKZF1, TNRC6C, AGO2, NEFL, SYN1, ARHGAP32, TCF20, SYNGAP1, IL1RAPL1, CHRM3, KMT2C, ATP1A1, GTF2I, APBB1, ZWILCH, AFF4, ZNF292, NPFFR2, DLL1, DDX53, HIVEP2, TAF1L, CEP41, TRIM33, UNC13A, KHDRBS3, ARHGAP31, NRXN1, MAP4K1, MAOB, ALDH1A3, CASK, ASAP2, CECR2, CYP11B1, PDE4B, KPTN, EPS8, CIB2, RALGAPB, SCN1A, CACNA1H, RNF25, HECTD4, POLR3A, BACE1, PHF21A, CHST5, PHF7, EIF3G, GRB10, OCRL, TAF1, AGAP5, GFAP, KCNQ2, BICDL1, MEGF11, BCORL1, KATNAL2, GPX1, RAD21L1, ODAD4, AVPR1B, TSPAN4, FBXO15, SLC25A27, MAOA, AGO3, FABP4, DPYSL3, CHAMP1, EXOC6B, BRINP3, LRFN5, LMTK3, CMIP, GPR139, PCDHA4, MTR, KCND2, IGF1, ITSN1, SLC45A1, PECR, PSMD12, HUWE1, PHF14, ASXL3, ALG6, SRPRA, TAOK1, PSMD10, YY1, SLC30A3, FOXP1, RORB, SHANK1, AHI1, SLC30A5, HTR2A, PPP2R5D, AUTS2, NIPA2, INTS6, MEF2C, ITGA4, SF3B1, ESR1, ARID2, CASZ1, FGA, SOS2, BCL2, CBLN1, DLGAP1, VLDLR, TRIM32, SRGAP3, UBE2H, HNRNPR, NCKAP1, CLSTN2, GOLM2, ZNF548, VIP, MEGF10, CBS, MC4R, SRRM4, USP9Y, SCN8A, DOCK8, FGF13, ZNF827, GPD2, NCAPH2, DEAF1, GIGYF1, MTX2, ELP4, RORA, MBD6, NLGN4X, KIF13B, DPP10, TET3, GPR85, ZBTB20, GAP43, ITGB3, SHOX, GPC5, EML1, SEMA5A, USP45, MBD1, NSD2, ETFB, RAB43, KLF16, MAPK8IP1, GNAS, THBS1, TMLHE, FRG1, KMT2A, MFRP, CARD11, GUCY1A2, RELN, SCN7A, TBCEL, SYNCRIP, NR3C2, HMGN1, GRIP1, CDKN1B, CNTNAP2, KAT2B, DNAH17, RASD1, YWHAZ, CYLC2, MAPK8IP2, OPHN1, TEK, SLC39A11, HOXB1, DDX3X, GRIA1, EXOC6, POU3F3, TBL1X, ABL2, SNX5, PPP5C, MDGA2, ABAT, SMC3, BBS4, PCDHA9, TBC1D31, BRD1, PCDHA5, CAPN12, KDM6A, H2AZ1, SYT1, C4B, PAK1, TNS2, ZMYM2, CUL3, AR, ANK3, CA6, AGBL4, PCDHA7, FGFR2, PER1, GABRQ, CSDE1, ADNP, FBRSL1, ARHGAP33, CTTNBP2, MED13L, CNTN6, CNGB3, TERB2, RAB11FIP5, KDM4C, TSHZ3, KDM5B, PABPC1, SLC33A1, SIPA1L1, ARNT2, XRCC6, FGFBP3, GBE1, RAPGEF4, MYO5A, AHNAK, TECTA, POMGNT1, BRD4, RNF38, PCDHA2, TNIP2, CTNNA3, CD44, CHD1, CIC, NR2F1, P4HA2, AKAP9, CACNB1, GRIK5, HDLBP, CEP135, F13A1, PXDN, SYP, CAPRIN1, WDR93, RBL2, HLA-DRB1, DYDC2, RAB19, GRM5, CUL7, NOS2, USP30, DDX23, XIRP1, SLC35B1, MSX2, CSNK1G1, PCM1, YTHDC2, NCOA1, SIN3B, SRD5A2, KLC2, PTGS2, ITGB7, MYO1A, USP9X, SCP2, LRPPRC, GRM1, RIMS1, GPR37, POMT1, MSL3, BST1, CAMK2B, FABP7, AHDC1, USP15, SLC16A3, KMO, ZNF711, TBC1D23, NKX2-2, PRKD2, BRCA2, NLGN2, SETD1B, UPF3B, SGSH, TM9SF4, MEMO1, ASB14, KIAA1586, STAG1, TH, ZNF559, SMARCC1, KCNJ2, UBA6, PRR12, UNC80, MET, SETD5, PJA1, SMC1A, SLC6A8, RPS6KA2, CNTNAP3, ICA1, DLX3, MED12L, ATP10A, TSPAN17, PDE1C, ADAMTS18, LAT, MTHFR, MBOAT7, RAB39B, SH3RF2, NIPA1, ADRB2, RNPS1, GRID2, IQGAP3, ADGRL1, TAOK2, ZNF626, NTRK2, UBR1, IL1RAPL2, IL16, SMURF1, OR52M1, MSANTD2, CTNND2, GABRA3, HTR3C, SASH1, BRINP1, MLANA, TSLIG3C, STK39, PDE4A, GABRA4, CADPS2, ATRX, CHRNA7, DAPP1, NTNG1, PTCHD1, FLNC, CDKL5, PDZD4, EPHA1, LMX1B, NFIX, GABBR2, PIK3CA, UBN2, KDM4B, MECP2, FER, LRRC1, TMEM39B, AVP, PCDH19, PITX1, ITPR1, MYO9B, GRK4, SLC22A9, GPC4, ZNF407, CCNG1, ZBTB7A, NIPBL, GLIS1, FAM135B, PRKCA, CSMD1, AGMO, MNT, HOMER1, BRWD3, SMARCA2, GRM7, MSR1, LAMA1, PEX7, ATP2B2, SPEN, ALDH1L1, IQSEC2, NEXMIF, PTGER3, SORCS3, BAIAP2, EBF3, SLC12A5, ERMN, HDC, ELOVL2, MYOCD, GRIK3, STXBP5, HECW2, SNRPN, ESR2, DNAJC19, TMEM231, APP, CAD, LAS1L, ABCA7, EPS15L1, TSPOAP1, PCDHA13, LRRC7, CDH22, HEPACAM, GPRASP2, SLC25A39, CX3CR1, UBE3A, CDC42BPB, PRUNE2, TSC2, NFE2L3, HDAC9, PHRF1, CTCF, ANK2, BCAS1, PCDHA1, CNOT3, PON1, KHDRBS2, CELF2, TRPC5, ZBTB16, HLA-DPB1, ADSL, TTI2, PPP3CA, SHANK2, COL28A1, ACTB, PAFAH1B1, KIAA0232, RHOXF1, FXN, FRK, SLC25A12, DLG1, TRPM6, GRIN2A, MAPK3, SLITRK5, CNR2, RBFOX1, CDK19, MBD3, P2RX5, ZNF713, EFR3A, KCNQ3, GADD45B, CLSTN3, DLGAP2, NFIA, DOCK10, SPRY2, TRAPPC2L, BDNF, ATP8A1, CHKB, PCDHGA11, CDH13, TSPAN7, HLA-B, GALNT8, DCUN1D1, CACNA2D1, SCN9A, KLF7, ZNF385B, MAPT, DENR, KCNJ12, MAPK1, KLHL20, WDFY4, NINL, WDFY3, HCFC1, DNER, OXT, APBA2, SRSF11, FABP5, HS3ST5, NXF1, NTRK1, MCPH1, SON, DYDC1, BTRC, KIRREL3, PLCB1, HERC2, MYO1E, QRICH1, ATP2B1, AVPR1A, TBX1, EPHA6, NLGN1, EPHB6, FLT1, AMT, RHEB, USH2A, MIB1, HTR3A, PRODH, GPC6, RALA, ARHGAP5, SLC7A7, H4C5, CC2D1A, CNTNAP5, HYDIN, SLITRK2, KCNA2, PCDH10, KAT6A, RPL10, TRIO, PCDHA10, CHD2, RBMS3, RANBP17, PLPPR4, MCC, GAD1, CPSF7, ZSWIM5, DOCK4, ARID1B, ELAVL3, MARK1, SLC6A1, SH3RF1, SDK1, CLIP2, KMT2E, EEF1A2, TNPO3, RPP25, IRF2BPL, SOX6, SETD1A, SETD2, OR2T10, ACE, CNTN5, PER2, GATM, THRA, HLA-A, CACNA1A, KMT5B, PLN, ITGA8, SLC1A1, SYBU, LDB1, TRPC6, RBM8A, UCN3, ANKRD11, SETBP1, PHB1, GAB2, AFF2, ZNF517, SYAP1, GNB1L, PTK7, MSRA, SNX14, DRD1, NR4A2, NDUFA5, SYCE1, EP400, DCTN5, CIBAR2, NBEA, HOXA1, KNG1, CHST2, BAIAP2L1, SLC1A2, PREX1, SLC4A10, DCC, UBE3C, KDM6B, PTEN, PRSS38, HNRNPUL2, CUX1, SCN5A, ATP1A3, PLXNB1, ECPAS, VWA7, RGS7, SYT3, KDM1B, HRAS, LDLR, RAD21, CREBBP, TCF7L2, TRPM1, CADPS, BCL11A, LRBA, EP300, DGKZ, SPARCL1, CCIN, IL1R2, SLC13A4, MYCBP2, CSMD3, OGT, GALNT10, DLX1, CAMSAP2, ANXA1, NOTCH2NLA, DIXDC1, YWHAE, PAPOLG, SDC2, SRCAP, XPC, HNRNPD, FAT1, PLXNA3, PTDSS1, MUC4, CD99L2, APC, PCDHA11, CIMAP1D, JARID2, SYN3, SEZ6L2, ATP6V0A2, CLN8, LAMB1, IFNGR1, CAMK4, SLC16A7, DIAPH3, PHF2, ENPP1, PRR14L, CADM2, BAZ2B, DNMT3A, DPYD, ADK, HNRNPK, DCX, CSNK2B, CLTCL1, ZNF774, SLC35A3, LRRC4, KCNJ15, DMWD, WNK3, VEZF1, SNX19, GALNT13, TFB2M, CDK16, COP1, CD38, MCM6, KCNJ10, FABP3, PSMD11, DLX6, GLG1, OTUD7A, KANSL1, SETDB1, HNRNPF, OXTR, DLX2, FGFR1, MBD5, MED23, ZNF804A, STX1A, PPP1R3F, MINK1, PPP2CA, KIF5C, MYLK, TSN, ACHE, DSCAM, TRAPPC6B, SLC6A3, HDAC8, CLCN4, NOS1, MKX, PHIP, DLGAP4, PIK3CG, MAP4K4, CCDC88C, LPL, CGNL1, NSMCE3, POU3F2, PIDD1, ARHGAP24, GDA, TAF5, TP53BP1, ADA, SET, PLCD1, NF1, NAV3, KRR1, CACNA1E, TBX22, TAFA3, CPZ, BRAF, LILRB2, LEO1, SATB1, SLC7A5, HTR1B, PAX6, ACTN4, MED12, UNC5D, CLASP1, HLA-G, ARF3, KCTD13, GAS2, DAPK1, EHMT1, ZC3H11A, PHF12, HDAC6, ADARB1, C12orf57, PRICKLE2, CHM, NAA15, KAT6B, PTPRT, FCRL6, IL17A, NUDCD2, ROBO2, H4C3, PCDH9, IMMP2L, KRT26, BTAF1, SHANK3, ADCY5, FOLH1, ERG, NRG1, CACNA1B, NEUROD2, DGKK, GABRA5, RNF135, TNN, ST7, EPC2, UTRN, DISC1, MOCOS, KIF21B, YWHAG, SLC25A14, GABRG3, GALNT2, CAMTA1, DPP6, GABRA1, WDR5, CLCN3, EXT1, PPFIA1, VDR, AZGP1, UBR7, PACS2, RB1CC1, CCDC91, KIF1A, GNB2, CPEB4, MAP1A, PLCD4, IFNG, EIF4EBP2, NCOR1, TOP3B, KIZ, CAMK2A, SUPT16H, VASH1, ATXN7, DPP3, GRIN1, KDM3B, SNTG2, PCDH11X, PRPF8, PARD3B, KIT, OR2M4, DUSP15, MRTFB, ASTN2, H1-4, SKI, EXOC3, ZNF638, TBR1, MAGED1, CCNK, TRIP12, KANK1, WWOX, CD276, DEPDC5, ACY1, TMEM134, KATNAL1, GSN, CDH10, SAE1, PPP1R9B, AGTR2, ZSWIM6, PNPLA7, EMSY, ACTL6B, ANKS1B, MSN, RPS6KA3, SCAF1, SLC9A6, ANKRD17, TPO, SLC22A3, EPHB2, PDZD8, NUAK1, POLR2A, GLO1, TANC2, ASH1L, MEIS2, MACROD2, GAN, LRP1, TSC1, PRICKLE1, TYR, ASMT, SLC9A9, SPTBN1, NOS1AP, SENP1, CACNA2D3, NUP155, H4C11, NLGN4Y, PCDH8, NR1H2, SPAST, SH3KBP1, CDH11, PPM1D, OFD1, NSD1, LIN7B, ALDH5A1, CHD5, PDK2, OTX1, TOP1, LEMD3, CNOT1, NCKAP5L, FAN1, TOMM20, SYT17, PC, STAT1, ALOX5AP, NRP2, GRIA3, METTL26, EGR2, EN2, H2BC11, KCNS3, RFX4, DNAH3, NR1D1, DMD, PPP2R1B, TMEM132D, PRKCB, MYO16, HNRNPH2, FEZF2, CPT2, VPS13B, ILF2, KCNT1, BIRC6, MAST3, KIF14, APH1A, FBXO11, PATJ, CCSER1, WASF1, FAM47A, ELAVL2, CACNA1F, PIK3R2, MYH10, GSK3B, SLC29A4, GRIN2B, SCFD2, HERC1, ADORA2A, ZFYVE26, TERF2, CDK13, PHF8, CHMP1A, UBR5, PHF3, INTS1, CHRNB3, NRCAM, DIPK2A, PRKAR1B, VSIG4, AMBRA1, DYNC1H1, NTRK3, LAMC3, LRP2, LEP, LZTS2, PCDHA8, NELL1, POLA2, ARX, SLC25A24, CDK8, RNF8, ABCA10, LZTR1, PEBP4, HNRNPU, TBCK, CHD9, ZMIZ1, GLRA2, PYHIN1, MARK2, ATRNL1, MYH4, ARHGEF2, DMXL2, VRK3, DNM1L, SERPINE1, TAF4, UBE3B, PTPRC, TET2, ADORA3, HSD11B1, GRID2IP, NCKAP5, AGAP2, ZNF462, PCCA, TRAF7, MBD4, DIP2A, TCF4, RIMS2, LRFN2, WAC, SLCO1B3, ADCY3, GPHN, MED13, CNR1, ARHGEF10, CXCR3, KCNC1, HACE1, TRIM23, TRAPPC9, DIP2C, EGR3, CNTNAP4, BMAL1, TM4SF19, ASPM, CDON, NEGR1, CYFIP1, IL6, HDAC4, MCM4, CMPK2, TPH2, ELP2, DAB1, HCN1, CAT, TSHZ1, ZNF18, KCNB1, ZMYND11, G3BP2, KDM5A, C15orf62, RIF1, PAFAH1B2, UNC79, TNRC6B, SCN4A, KDM2A, MAL, DDC, SGSM3, BMPR1B, FGF14, NRXN3, FMR1, DRD3, AGAP1, GABBR1, DHX30, STYK1, JMJD1C, RBBP5, LRP2BP, MYT1L, GRIA2, AGO4, PGLYRP2, SCN10A, PLXNA4, NPAS2, RIMS3, CACNA1D, OR1C1, MAP2, FBN1, BCKDK, KCNC2, RASSF5, SIK1, DNAH10, POGZ, PRKN, TBC1D7, NTNG2, SLC6A4, AP2S1, LRP12, CTNNA2, SMARCC2, DYRK1A, CACNA1I, GIGYF2, PRKD1, CACNB2, UIMC1, AMPD1, NUP133, CASKIN1, TFE3, PTPRB, PSMD6, PVALB, TAFA2, LRRC4C, NFIB, ABCA13, CSNK1D, JMY, SMAD4, GALNT14, THAP8, CNKSR2, CRHR2, DMPK, TNPO2, STXBP1, CELF6, SCN2A, CHD8, GRM8, CUX2, NLGN3, MTF1, GRM4, GABRB1, SLC22A15, ARHGAP15, PRPF39, CDH9, FHIT, HTR7, KDM5C, RAB2A

Column: Table_1.XLSX-Cbr_ASD_genes-from_Menashe_et_al_2013_PLoS_Comput_Biol_9_7_e1003128_doi_10_1371_journal_pcbi_1003128
Caption: (e.g., ITPR1, NLGN1, NTRK2) or regulate processes affected in NDDs (e.g., CYP19A1, A2BP1, HSD17B10) (**Supplementary Table 1**)  Click here for additional data file
Genes (84): DMD, FABP7, SEZ6L2, PRKN, JMJD1C, IL1RAPL1, DPP10, SCN1A, CNTN4, RAB39B, NLGN3, AGTR2, UBE3A, TSPOAP1, CA6, PTCHD1, ST7, CIMAP1D, ANKRD11, KIAA1586, TSC1, DHCR7, NTNG1, KCNMA1, PLN, APC, AUTS2, ASTN2, CNTNAP2, TSC2, RPS6KA2, NLGN4X, AGAP1, MCPH1, MBD1, NLGN1, MDGA2, SLC4A10, SHANK3, GALNT13, MECP2, ADSL, DPYD, OR1C1, PCDH9, PCDH10, RAPGEF4, REEP3, ALDH5A1, DMPK, ARX, CACNA1C, NRXN1, RPL10, DLGAP2, PTEN, AGMO, CDKL5, MBD3, MBD4, FHIT, CACNA1H, DIPK2A, IMMP2L, SCN2A, SLC6A8, FABP5, NBEA, RBFOX1, FBXO40, SLC9A9, NF1, GRPR, COP1, XPC, RIMS3, FMR1, AHI1, EIF4E, RB1CC1, DPP6, CACNA1F, SUCLG2, CADM1

Column: Table_1.XLSX-CHiP_RORa_targets-From_Sarachana_Hu_2013_Mol_Autism_4_14
Caption: (e.g., ITPR1, NLGN1, NTRK2) or regulate processes affected in NDDs (e.g., CYP19A1, A2BP1, HSD17B10) (**Supplementary Table 1**)  Click here for additional data file
Genes (2360): CEP295, LRATD2, UBE2N, CD300LD, SAMSN1, KCTD16, LCK, RAB2B, SIAH1, UNC5D, GUCA1A, ZNF837, LURAP1L, CCDC91, NR2F6, C5orf58, PSD4, TNFSF14, FUT6, PLK1, SLC25A36, GSDMB, GRIN1, IGBP1, ALDH3A1, PABPC1L2B, WWC1, CUZD1, TET3, OXER1, KIF26B, PAMR1, RAB7A, SLC7A6OS, RAB6A, ZNF667, MKNK1, LMO3, CACNA1C, RAB8B, SETMAR, KANK3, HOPX, PHF19, AP2M1, DEFB103A, PSME3IP1, CLVS1, MTMR11, TRIM4, ZNF790, MATN2, ABCC5, SRPX2, THOC6, PDGFD, TMEM125, TMEFF2, RAB3A, MAP7D3, C1QL2, SOD1, UMODL1, OR10P1, ANXA8L1, PPP2R3A, ARF4, DNASE1L3, SAMD7, TRAPPC11, CCL27, ZNF32, FGD3, ACOT11, IQSEC1, NF2, RFX5, FHIT, H3C12, H2BC21, ZNF397, CENPN, PHKG2, RBIS, KIF13A, WASF1, CYLC2, MRS2, KATNB1, SPATA31G1, RETREG1, CREB3L1, PLCH1, STARD8, ARHGEF18, TEFM, SPSB1, RAB11FIP5, ANKH, COL5A1, AMOTL1, ROPN1B, MIDEAS, MIMS1, BTBD16, CTNND2, RENBP, GALNT15, C21orf91, PRSS2, ZFYVE28, SLC6A15, CTH, TRPC6, RORA, RBM19, ORMDL3, SSBP3, SLC39A11, AMIGO1, CD302, ANXA7, XAF1, TOP6BL, ROBO2, NTNG2, LYZL6, EIF4E3, CHRNG, NEIL3, CFAP92, KCNIP2, C1orf210, ABHD4, LAMA5, SLC9A3, OR4C3, CLEC2L, FAM204A, REEP4, CLCN4, CLBA1, ARPC4, MAGI1, KRTAP5-4, MET, GPATCH8, SLC39A4, H2AC21, XRCC3, HTR5A, ADGRG1, CREB3L2, AQP9, KIRREL3, TRIM10, CNTN1, LGMN, REG3A, CSF3R, MAD2L2, APBA1, XCR1, TAMALIN, ZFAND2B, TM9SF3, PHF10, EPHA3, SELL, AMBP, ARHGEF19, ZNF727, KLC1, ECT2L, IGF1R, AKNA, MLC1, LTF, SLC2A13, GTPBP1, SHROOM4, RFXAP, TSPAN16, SFR1, TP53TG3B, TRPC4AP, DVL2, C10orf105, CRIPTO3, TUB, DOCK10, ZNF385D, REP15, KRT72, IL1A, ACAT2, ARPC5L, EIF4E1B, CFAP210, CEP57, RNF113B, SMAD1, THBS2, RFPL2, PEBP4, WRAP53, ZNF546, UPF3A, EXOSC3, HMGB1, SH3BP4, GLT8D1, CDH8, XKR7, HILPDA, TRPV2, TNS1, KRT17, KDM2A, SCNN1A, WFDC12, ZNF346, GSC, STAMBPL1, TMPRSS7, ARX, IHO1, COL4A6, UBE2L6, CMC1, CCDC120, PRR5L, CSN1S1, TBXT, ZFYVE21, NUP155, SPEG, POPDC1, COPS7A, GARIN6, KIF2C, TBC1D7, VEGFA, KAZALD1, CDSN, HMGN4, CPNE8, CDA, UGT2B17, MUSTN1, SH3RF1, AANAT, NCAPG, TERB1, RNASEH2C, NETO2, SOCS3, ASAP1, CYP2B6, HMOX1, LARP1, EMC8, ZNF782, ZNF74, MYOZ2, PACS2, SEMA6D, CIROZ, VPS4A, SGPP2, SSH1, FLNC, KCND3, SMPD1, MED31, WWC2, TNFRSF11B, AGAP3, WNT10A, THRA, CBFB, DAZAP2, MTNR1B, GRK2, MRPS11, ACVR1B, HNRNPH1, MED14, FCN2, IRAK3, MUC20, VPS41, CBX3, B4GALT4, DDX52, PPP1R3E, YIF1A, MARCHF9, GPR155, CSRNP2, LPIN3, ZNF629, CD226, STX3, CCKBR, GTF2A1, ATRN, SPAG11B, COL23A1, ALDOB, MGLL, ACTL9, PIERCE1, ACAT1, S100A8, KIF18A, TRPV3, TLNRD1, PLXNA2, MOSPD3, PPM1K, SLC26A6, ZNF219, NSD2, ROR1, CCL4L1, TMEM163, IRX6, MYL1, LTAP1, NACAD, WBP2, HOMER1, VGLL3, NDUFAF6, COL1A2, OVOL1, MICA, HEMGN, ARMC7, ROGDI, RTN3, FBXO30, ANKRD6, CCDC70, EFHD2, ARMCX5, C8orf34, SIRPG, FAT3, RND1, TP53I11, DPH5, DNAJC30, ADO, BPIFB6, DDX47, RAPGEF5, PCLO, BCAP31, MTR, MARK4, SLC2A3, SEMA6A, MEIS1, GSAP, TLR3, CXCR4, FOXF1, ASGR1, RIMBP3, TUBA8, EXTL2, VAMP5, LHX8, SERPINA9, ITGAD, ELOVL7, CTSC, CD101, GLI2, GPR35, SMIM19, FBXO25, ATP13A3, APPBP2, CS, DIAPH3, CLDN7, MAPK4, SMARCA2, MAP3K2, POMP, GPR151, SSX4B, MPPED1, FGL2, AMPH, ZNF804B, CABP5, AKAP13, BMPER, IL9R, MAP3K20, ERC2, NDUFV2, KBTBD11, NUP107, PLPP2, RGN, ILDR2, LCP1, ZNF367, SLC19A3, PLEKHB1, IL3RA, NOL7, TMOD2, PRL, CACNA1D, HAUS7, RABL2A, HAPLN1, KCNC1, SNRPD1, SORBS3, GUCA2B, TPM3, HPF1, SRGAP1, CYP2R1, CRY2, ZNF281, SIX2, C1GALT1, PPIP5K1, RBM10, ASB16, VEZF1, CCNL2, MAD2L1, QTMAN, GPRASP1, SMU1, MAP3K7, HNRNPA0, SLC5A6, BDKRB2, DYM, NDUFS8, GCFC2, GREB1L, EVPLL, CACNB2, CDAN1, FOLH1, CFAP161, OPN1SW, CERS6, ARRDC3, PRDM13, SHC3, EFCC1, ADCYAP1R1, SLC49A3, WDR20, PCDH19, LELP1, CDR2, CCL17, JAM2, TTC29, FUCA2, ITPR1, ANKK1, PPP1R9B, EPM2A, SHISA2, PTHLH, SP6, RGS16, ATP6V0D1, IP6K3, C8orf74, XBP1, ERICH4, BCORL1, SCN5A, SMC3, CPNE6, PLOD2, IRF8, HKDC1, CAMSAP2, MIEF1, CTRC, LAMTOR4, PDLIM2, MYLK4, FYRD1, GYPC, NOL6, RPS6KA5, DUS4L, CMIP, USP3, PURG, ETV3, EPHB1, CCL3L1, IRAG1, USB1, OR5M3, CNOT10, PDK4, VCF2, KRTAP10-7, GALNTL5, PLCD1, PTPN7, TCOF1, INHBC, CAMKV, ZNF492, PCIF1, APOO, FKBP2, CAMKK1, HOXB1, SAXO1, DAZAP1, PLAGL1, USP7, MOB3C, FRMPD2, SOD2, OR1B1, PARD6B, LIMS1, DSC2, POMK, GLS, PJA1, KLC2, CSMD2, CCN5, ABLIM1, PROP1, NCS1, RFX3, CLDN12, FMN2, USP24, MEIS2, EIF4E, FAM241A, DEFB103B, SIGLECL1, CPA4, GGTA1, MRPL47, SMCHD1, PLK5, ESRRG, SPPL3, PROSER2, DNAH10, FGG, BET1L, COL14A1, RBMY1E, METRNL, ARID4B, PISD, CPEB2, GPIHBP1, BRINP2, FMOD, GPR65, NOVA1, OR52K1, TBC1D10B, MRPL42, SLAMF9, ZMYND15, LAMB2, ST3GAL6, MGAT3, IFNG, AHNAK, GLDN, ATP23, CEP97, VWA3B, CAPN5, SPHKAP, UBE2B, ASS1, AGA, TMEM14A, GGT5, SGCA, CAPS, NLRX1, SYNE2, MYO18B, PEX26, CST1, HOXC6, RASL10A, GALNT10, IL20RB, WNT2B, EEF2KMT, AP1S3, OR6C74, SDCBP2, GSTA3, IL22RA2, CIB4, RASSF4, SNX25, CYBA, CTAGE4, LBR, SYCE1, RIF1, METTL1, ZNF599, CCDC112, SESN3, NOP14, VCL, KCTD3, WASHC5, ELAC1, PRELID3A, FAAP24, ZNF697, EMC2, CITED4, GUCA1B, SNX32, OLIG2, HABP2, DACT1, KRT16, YTHDF1, NMNAT3, ATF7, SLC45A3, TACR3, LCE1C, APEX1, OR5M9, FOSL2, NREP, DLX3, EBF2, TSBP1, H3C14, LRRC7, NKX2-1, NRBF2, ATXN7L1, TUBB2B, NAA30, MLPH, DCAF8L2, GOLGA4, SDC4, ST3GAL1, FOXP4, LCE2D, TEX101, TNFSF12, ZNF70, DHRS11, ARHGAP40, ABR, LRTOMT, DEFB127, TBC1D22A, KRTAP5-7, GRK5, IFNAR2, BBS9, FBXL16, KCNAB1, DENND2B, REL, ADARB1, LGALS3, AKR1B10, ARHGEF10, NFATC2, SLC44A5, CCDC62, CCNE2, GRIK2, GPR25, GABRA6, SYVN1, CYP26B1, SPIN4, P4HTM, LMX1B, CERKL, C6orf58, TEX264, GRIK3, ADAMTSL4, A1CF, SLC22A13, ANKRD10, GAST, AKTIP, FAM199X, TBC1D3B, TMEM207, F11R, SPRY2, DPEP1, KCNH4, MDGA2, DEFB129, SELENOO, FRY, FOXD1, TMPRSS4, CLDN15, KIT, TMEM259, PHLDB2, KRTAP5-11, SYT16, CAMK1G, CTNNA1, STRADB, PPP2R2B, RFT1, PYY, PCDH8, RNF215, GNG12, PPP2R3B, SIK1, LAPTM4A, TNRC6A, ANK3, OR4E2, BAHCC1, SUPT20HL2, VN1R4, RHOG, E2F1, SRP54, MEGF10, HOXA4, CLMB, VPS16, INF2, ENKUR, PIWIL1, FBXO38, LONP1, INTS1, YJEFN3, LRFN2, BTBD18, SLC31A1, SCUBE2, WDR49, APH1A, KIF23, MLN, DSP, NDRG1, ITGB5, PTCHD3, KCNA6, DHX16, EFHC1, OR5J2, NCOA7, USP5, NSD1, BLOC1S2, OR5L1, SFT2D1, DGAT2L6, TRO, SLCO2B1, NCOA1, GFI1B, GDF5, DBNDD1, SLC12A9, TRMT10C, CTHRC1, ACSL4, COP1, PRKCH, TMEM39A, IYD, LSM1, POLL, SFRP1, METTL26, YPEL2, ABHD2, STK32A, GPS1, SAP130, NCAPG2, DCST1, CGN, SERPINB5, NKPD1, CCDC6, MC2R, IKBKE, RPAP3, SKAP2, MB21D2, RUFY1, ZNF267, IRF2BP2, SOX8, CYP11A1, ZNF580, NALF2, KRT77, IL1R2, ZMIZ1, KIAA0513, SSX3, SLC7A14, RAVER1, LY6D, GSC2, CRHR2, NFYB, GCNT4, TUBA4B, ZNF90, LYPLA1, NPHP4, ZNF211, GPSM2, SPRR3, HOXC12, TENT4B, LPCAT1, LMO1, PACSIN3, C1QTNF6, FBLN7, FDCSP, ETFRF1, SELENOI, NACC2, EYA2, BMP3, DGKH, JAM3, KYAT1, CLDN2, FCHSD2, OVOL2, CHD3, EML2, PPP1R14A, LMCD1, VAX2, GLCCI1, NPL, QKI, RCN1, EGFLAM, GLIPR2, OR7D2, DALRD3, IMPDH2, CXCL3, GPC4, CCDC28B, RIN2, UGT2B11, ZNF287, HFE, CADPS2, ZNF180, RAPGEF1, NECTIN3, OR13C9, MC4R, CHST9, MTM1, BRAT1, CYP7B1, ZNF738, FSCN1, CCNQ, CD59, MFNG, ANKRD9, SPMIP6, ACTL6B, RPS27L, RHNO1, ZNF282, GARIN1A, MYO9B, PIAS2, DAW1, PMS2, GRB10, PRRC2B, PRCD, SLC25A28, MMP28, KIAA1143, CD40LG, MUC1, CREM, CLEC12B, LRRC39, C1QTNF3, PCGF2, ZSCAN32, EGR4, IKBKB, OR2T29, CYBC1, CD1A, CRISP3, UGT2B15, MFN2, SCP2, PAPLN, SERPINA11, DNTTIP2, BIK, PEX12, CARMIL3, MDGA1, OCIAD1, SH2B1, OPRD1, ERH, CDH19, LYRM9, GLRA1, TSPAN18, SNRNP25, CCDC93, SETD7, ZIC4, PTPRE, CALHM3, CMAS, NDN, CCDC25, MOCS3, ZNF280B, NUDT14, PI4KB, ANK2, UTP25, PITPNM1, BMP4, SLAMF6, FOXF2, CUX1, VAMP3, HINT2, SYNE3, TXLNA, SERP1, PUF60, GPRC6A, RHO, FAM110B, ANG, CFAP144, GLMN, COL8A1, RPS3A, EOMES, ESR2, PALM, RORC, RPF1, DNM3, SLC7A1, RHOBTB1, ASPG, OR10AD1, HCN4, IGSF8, PF4V1, VSIR, TMEM87A, HLTF, PDIA5, CAPNS1, BAD, RHOF, MICALL2, LDLR, IDI1, BARD1, NTNG1, ADORA3, ARAP2, IBTK, FNDC1, PDGFC, CHRDL2, TARS2, HEPHL1, SPATC1L, OR4C6, ADORA2A, CXXC5, POLRMT, ZNF704, ZNF682, TUBB8, PHF3, PAQR7, MIA, SMARCE1, GP1BA, OR51E1, ATP5PF, EDN2, CYB561D1, ETS1, TREM2, GABBR2, GTSF1, RNFT2, SECTM1, OR4K15, IL16, PFKM, ADAD1, KCTD17, NTM, PSME4, DCUN1D1, DGKA, H2BC26, GFRA2, PTK2, CACNG5, KIAA0825, DCLK3, PNLIPRP1, BIRC3, TXNL4B, SLC35E3, EPHB2, POLR2C, THSD1, IRF5, MALL, RBM44, MEI1, MATN3, UBE2Q1, CCDC39, C1QTNF7, MRPS24, SNAPC1, ELOF1, GPR4, ARFIP2, BOD1L1, CAMK2G, FURIN, GOLGA6A, PLXND1, LIMD1, LRRK2, DIABLO, CCBE1, TUT4, POU2AF3, ACSL1, FAM219A, RERE, RLIM, LHX9, TRPC1, PXK, SNTN, C11orf86, CEP152, SSX4, MRGPRE, RAC2, PPEF1, METRN, NOL12, NT5E, ACAP1, CHRM2, PIK3R6, ARHGAP6, TMEM185B, ANKLE1, TOB2, SRGN, LHX5, KLHL23, NDUFS6, CSNK1E, SLC27A5, POLR2B, RASSF2, CASP10, NCAM2, NR3C2, COL13A1, TAS2R10, PAQR5, STYX, FAM78B, SCYL2, WDR13, AGO2, C2CD2, SMARCD3, PLCB3, ADRA1B, CCNJ, ODR4, FSD1, CDH20, DAAM1, PGRMC2, AGPAT3, RIMS3, SLC31A2, TCP10L, ROBO3, EXOC7, NAV2, PSMC2, ZFHX3, GOLGA8B, USP19, ZFR2, COX5B, MYC, ELOA2, PUS1, OGT, ATP11A, UBAP2L, SLC25A37, TM9SF2, MS4A2, STX6, SLTM, ANKRD30A, HIGD1B, LRRC55, MYH8, NLRP2, TIAM2, AUH, ADGRF1, NMI, CYP19A1, FAM170A, ZNF784, MIER3, TCAF1, TRABD, UXT, COL17A1, RNF115, ZNF165, DMWD, POFUT1, LRCH1, DNAH1, PRG4, PECAM1, LNX1, CDC42SE1, LRRC56, PSMF1, NEDD8, RAP2C, FZD3, IFT46, IL15, FAM107B, TRIM64, PMAIP1, RALGAPB, PDE12, FNBP4, PNPLA8, CARF, TAF7L, CHST2, SKIL, SNX3, CUL2, MYO1C, PCSK6, DLX4, CDK5R1, WDFY2, TFAM, SEPTIN3, TAGAP, NRIP3, PDZK1, FUT8, APBA2, PLET1, CYP27C1, CXCL17, CDYL2, CR1L, CCM2, ANKHD1-EIF4EBP3, ACSM4, ZBTB10, RXRG, ARR3, FGFR2, TMEM171, ARL8B, ROR2, TMEM80, TMEM132A, PTBP2, CYP4F3, FCRLB, NEUROD1, SPI1, CECR2, SLAIN2, CHRM1, RAP1GAP, ASPN, CSNK2B, NEDD4L, ECH1, OR14I1, UTP4, OR56B1, GNG2, IRX2, NUP133, PLAC8, BORCS6, CDK10, HSBP1, TNS2, TMPRSS5, CYP26A1, RASSF1, DSEL, MARCHF6, CYP2D7, IRF3, TSHZ2, NUMBL, HESX1, MPZL1, KRT78, SLC22A4, SPATS1, UTP6, PGBD5, FGF1, IGSF1, ANPEP, GSG1, TFPI, TLE1, NRF1, HK2, CEACAM1, DENND2D, MBD5, FERMT3, METTL8, PRDM8, OR2S2, ZNF83, SPMIP7, PPP1R17, LRRK1, CTNS, IFI44L, OBSL1, FER1L6, CD28, CACNA1S, PIEZO1, BCR, CKM, GCAT, MARCHF5, NTMT1, SERHL2, EPB41, SERPINA1, ZKSCAN7, LYN, SMARCA1, ARSJ, IL1B, SLITRK1, PNPLA7, CBR1, CPLANE1, SH3D19, TMEM9B, ESCO1, RGSL1, IRX1, LHCGR, CDH9, RARG, PSAT1, RTN1, DEFB123, UBE2NL, PIGR, SNED1, PIK3IP1, ARHGAP30, FBXW7, PCDH11X, DNAH3, HTN3, PDIA3, ARL4C, RPL28, POU3F4, NTRK1, RPS17, PTP4A1, ZNF829, URAD, SEBOX, SLAMF8, SLFN13, TFEB, NECAB1, SERPINB3, ESAM, PUM3, SLC20A2, FAM135B, RCN2, MVK, SLC35D4, CDH11, CXCL12, PRAP1, FREM3, SUGCT, ZBTB32, HHIP, SART1, SOX4, SVIL, CARD10, CENPC, PTPN11, TMX4, MITF, RNF186, MARK2, EBAG9, KIF20B, PHTF2, POLR3K, MAGEA1, OR2K2, CD44, GMFB, CCSER1, CAPRIN2, SLC1A3, SEMA3F, PCOLCE, TRANK1, TAB1, DUSP26, SAPCD2, SYNDIG1L, PTH1R, KIFC3, FMN1, ARHGEF10L, PPP1R9A, PARN, CUL1, IFT20, NDUFAF3, GIPC3, KCNJ1, GPR26, DDX17, FOXA2, ATG10, RALBP1, SLC41A3, CX3CR1, ZNF197, HOXC4, ADPGK, CEP89, FNTB, ERCC6L, RAB11FIP3, SPR, TFDP1, MFAP5, SMARCAL1, MNMIP1, SMARCD1, MTSS1, MSANTD1, MRO, GCOM1, LSG1, INPP5K, PTGFRN, MLIP, HOXB3, TBC1D16, ELF4, IL17RE, UVSSA, CCNY, CTNNA2, AKAP1, SYT8, POLD2, SYN3, FLRT2, SLC9A2, ROPN1, LAD1, SYT1, SCARA3, TCEAL8, RGS10, NACC1, ITGA1, HACD2, SEC16A, RNF216, TMOD1, RPTOR, FGL1, ISLR2, PSMA8, FOXS1, SIK3, TYR, DTX4, ZNF665, LRRC15, KDM6B, KBTBD6, BLTP1, SNX15, DDX31, CYP4A22, B4GALT3, BCAS3, UROS, SLC1A5, FAM3D, TMEM87B, LIN52, INTS8, S1PR3, SPTB, CPOX, PNRC1, NHS, ADAMTS12, CPS1, BDNF, MAPK10, POU4F1, IMPDH1, SERPING1, DLG5, IFNK, KCMF1, YTHDF3, METTL17, BEND5, TBCCD1, FAM156B, PHACTR3, ETV4, FBXL5, KCNS3, SAMD4B, NFKBIE, SLC30A1, FLT3, POLE, GJA3, POU3F1, LIMK2, USH1C, MTPN, CFAP45, SKOR1, IPO7, CALML3, PHF20L1, CISH, SLPI, C2CD2L, HSD17B10, CCL24, HCRTR2, HLA-DOB, HTRA1, HADH, GLT8D2, TMEM121, FADS6, NLN, COL6A2, PDE4B, SIRPA, VIPR2, KLHL29, FOXH1, DGKK, SERP2, APC2, GADD45A, NCKAP5L, TRIM3, MAGI2, THSD7A, BHLHA15, FAM13B, ZBTB44, DIPK2B, ATXN7L3, DPF3, KREMEN2, RLN2, OGFRL1, RNF20, UFD1, SINHCAF, DPT, ACSM3, TCF3, DAPK2, DIRAS2, TMEM252, IL22, COG2, PPIG, NIFK, RBMS1, C9orf72, LCN6, PTPN3, AP3B2, MUCL3, PEX6, VWA3A, DHX33, KLHDC10, HRCT1, MORC1, CD8B, NINJ1, FZD4, LPCAT3, TMEM70, SNX14, ATP1B4, ADGRB2, TRIO, STRC, FIP1L1, PRDM10, LRRC49, RAB36, TRIM65, MAGEL2, FBXO9, ICMT, KCNA1, PTPRR, CFAP53, ZNF521, CCDC7, TOGARAM1, CCDC141, TMEM234, ITIH1, CYP2A7, PCNX2, GPAT4, OR13C8, TSPY3, GOLGA6B, NCOR1, HNRNPD, TDRD7, ZNF573, BID, KCTD18, IGFBP1, COL18A1, SHCBP1, PILRA, MMP16, SPIN2A, CFB, FOXO3, CADM4, LIAT1, ZHX2, KIF16B, PKIB, ZNF544, KDR, HK1, TUT7, IL11RA, OR10H2, RIPPLY1, RASGRP1, PTPN5, NFAT5, ZNF558, ARHGAP24, MGMT, H2AC4, CELSR1, BCL11B, NBPF1, PTGES, THRB, PAX3, ARL9, AFF4, GDPD5, OR2L13, ABCF2, MTERF1, DDOST, NFKB1, NCOR2, CRABP2, SPARC, TAOK2, C2CD4B, MAPK7, FRMD4B, TM4SF20, MOCOS, GSN, SERPINE2, OSBPL5, CCDC196, NTRK2, FAM120B, MLX, AWAT2, RAB20, PRELID2, EBF1, TFE3, MANBAL, SLC5A9, HSD17B3, ZNRF3, AK9, COMMD3, PTGR3, TSSK2, IL1RAPL2, CPAP, SRPK3, PKD1L1, CILP, EXOC6B, TAS1R1, RASGRP3, ALDH1L2, RABAC1, SCAPER, DOCK7, GPHB5, SMN2, PLEKHF1, GLRX3, SEMA7A, TACC2, PYDC1, DNMT3A, NPPA, ZNF362, PRPS1, CATSPER2, CEACAM8, SH3GL2, MED30, MS4A14, MACF1, SLC30A3, LARP7, NCR3LG1, DMRT3, DPEP2, TAOK3, KCNK17, EIF4G2, GPR78, CORO2A, PLEKHA6, CELF2, PLPPR5, VPS8, PRSS21, IL21, CFP, RPGRIP1, UBALD1, OR52B4, ARHGEF2, DLGAP2, RPS21, PRP4K, OR56B4, HPD, ACTN1, IL17D, BBOF1, JAKMIP3, SORBS1, FAT1, POU2F1, SLC5A4, INTS13, WAPL, RIPPLY2, JPT1, PARS2, PIP5K1A, GSTT4, NEK6, ZIC3, KERA, PLEKHA7, LINGO3, DLL4, COL2A1, TTR, FMO1, B4GALT2, SVEP1, ADAMTS13, AMER3, PSMB11, DGCR2, CCDC170, DYRK2, ZNF607, SOCS1, ZBTB8B, NDRG4, HOXD8, GCNT2, HBP1, MACIR, SOX21, ZMYND8, OTOL1, SATB1, RNF145, MTUS2, CD300LG, ITM2C, PHF8, TJP2, SSTR2, UBE2G1, CIMAP3, SMTN, HSPA12B, ARHGEF25, TRIP13, KAT2A, SLC6A9, UCN2, TMEM151A, MAK, IGF2BP2, RPP25, PPP1R12A, CCDC144A, GPD1L, PICALM, SLC22A23, NEURL1B, FREM2, SIAH2, HECW1, SCUBE3, DAB2, TRMT44, PHB1, WNT5B, NDOR1, GSTM2, COPG1, NOS1, EPHB4, LIN28A, GLB1L, CCDC134, WHRN, APOA4, SDR16C5, PLCE1, PIK3C2G, ACTL6A, PRICKLE1, PDPN, GPATCH2, SLC41A1, KCNE1, SLC38A12, SH3YL1, PSMD7, ENPP6, CENPF, SDF2, FAM178B, AIFM1, DEFB104A, SLC38A7, TTLL13, PLPBP, PLSCR1, SELENBP1, TMEM143, ASB14, FYN, NKRF, YPEL1, ACRV1, PITX3, ABCC8, CC2D2B, NCF1, EPS8L3, GDA, RGS14, ACADL, BCL9, PLAT, MFSD11, ZDHHC20, ABCA2, STIM1, NINJ2, MCHR2, SAMD9L, FOXR2, TBL1XR1, STAB2, ZNF479, BAIAP3, CHST6, CARD11, ZFAND6, AMMECR1L, CANT1, LRRC66, MXRA8, GPR88, CDKL1, CBX4, GSE1, ADH5, SLC34A2, EXT2, SCAMP3, PAX9, CEACAM21, RECK, SCAMP5, HS3ST3B1, CKMT1A, BOK, PHPT1, SNX20, SEMA6C, UTP20, SLC12A8, ZBTB3, TSLIG3B, AMER1, GMDS, TOMM40, CXCL5, GJC2, TGFBR2, C10orf71, ST13, FAM227B, PDRG1, ZAR1, IQCH, LIME1, POTEH, PRLR, OR1C1, SNUPN, BCOR, DTX2, MYL2, MAST3, ZNF670, NCAPD3, PRDM7, SRCIN1, DUSP9, SSX7, NDUFB11, MLLT10, TMCC2, GPR162, DKK1, LMO2, ZNG1B, OTUD5, ZBTB24, SPDEF, APOBEC2, NEGR1, EDAR, UGT1A8, DIRAS3, KCTD1, DSG1, RGS22, TUSC1, DEFA5, CLCA1, GRAP2, DMD, SEPTIN8, MTUS1, AQP5, DCAF4, SND1, ITGAL, KICS2, SLC7A8, RNF207, GPR135, TAL1, ZNF706, EFTUD2, BCLAF1, TGM7, PSMD9, KLHDC7A, DSC3, FBXO11, KRTAP10-6, LMNB1, P2RX1, SYPL1, MAP10, DPP10, CACNA1F, SPTLC1, SIGLEC11, EHD4, CNGA1, UPK1B, ARL14, WWP2, BAMBI, ATP2B2, JADE2, NAPA, GABRA4, IMPA1, CAMP, SRSF4, BIVM, CPNE9, PRRG1, YTHDC1, PI4K2B, DSE, SLC10A7, COX10, SMPD3, KIAA1217, NAA50, CHRM4, NTS, CNTN4, TIGAR, OSGIN1, PEX10, CYP2U1, CAMKK2, FIGN, MYLK, SLF2, PDPK1, FSHB, PITPNM3, TOP1MT, PYGM, OR2J3, TBC1D9B, PPTC7, WNK2, PTPRM, FRRS1L, FGD2, NCK2, GASK1B, C2orf68, PNPLA2, TAAR2, HIF1A, TMEM167B, KCNN1, HCFC1, TCEAL1, ELP2, PURA, TMEM128, FCRL2, RARB, AP4B1, ERICH3, NLGN2, DBX1, ZNF628, C1QTNF1, CDH18, ATF1, TPM4, PRY2, NTSR1, RBM47, DAOA, CHI3L1, MIA3, KIR2DL4, ZC3H12B, CFHR3, FST, KLF4, BATF3, MTRFR, AMBRA1, ABTB3, SMPX, SKIC3, POU3F2, MCRS1, ATP5MK, ABCA3, MAOB, SFMBT1, DHX29, ZCWPW1, ALKBH4, ABTB1, AURKA, MERTK, IDH1, ZNF565, ZNF442, NR4A3, UBE2Q2, ACADS, SCRN2, DIPK2A, TEX261, MSR1, PAQR8, GFI1, AGXT2, ZMYND11, CPNE5, CNKSR2, MAP2K3, MKX, HHIPL2, UCKL1, ZNF140, ZNF223, SLC7A2, CRIP1, ITGAE, ZNF2, ZNF324B, DUSP2, MTMR4, PIK3R1, TTLL5, OR9Q2, LRRN1, ZNF251, HEBP1, SOST, CYRIB, PSG6, SERPINB9, OR6F1, MAT2B, TENM4, CCND2, ZFYVE9, ARMCX2, ZDHHC19, INPP5D, RTN4RL2, BARX2, SMAD5, GPR141, SH2D4B, PON2, PROX1, DNAH9, CDKAL1, DCHS1, CRTC1, TMEM169, RIMS2, ZBTB12, FOXJ2, CHST1, MLXIP, TRIM8, SPEF1, MAGED4B, FBH1, PARP3, CASZ1, SCN1A, DAP, MAP2K5, TPK1, SCOC, CTXN3, MID1, OGFR, AP3D1, NCKAP5, HRH4, MYEF2, THEM6, CYP2A13, TULP2, DTNB, POLD1, ESPL1, NEFH, SLC35H1, DGCR6L, PPP2R5E, LMNTD2, TMEM141, SLC30A9, FN1, PTN, ERG28, TSPY2, FKBP4, CAV3, ASXL2, PHYHIPL, TAS2R40, BEX1, ODAD4, SGO2, C5orf15, PTTG1IP, NUP205, ATN1, C1QTNF2, EEA1, OGDH, TEAD2, PLPP3, FEM1C, EDIL3, VDR, PPP1R3D, RSPH6A, CDC42BPB, MSANTD4, MATN4, C1QA, CHD1, TUBB6, KRIT1, ZYX, VPS25, GRB2, ASB1, GLDC, USP18, HDAC3, BRD3OS, CUBN, DNAH12, KCNS2, SUN5, CPEB1, CRELD1, SLC12A5, PEAR1, TMEM89, PRPF40A, PLA2G3, CCZ1B, RER1, E2F2, RCOR3, PPM1J, FSCB, CNTN3, RCHY1, NOC4L, SCGB2A1, MATR3, C1QTNF12, OR6C4, NLGN1, MAB21L2, FYB1, ELP5, ARHGAP28, UBXN6, CCDC88B, MYCBP, CGNL1, KCNQ2, FCN1, P4HB, GATA3, INTS3, ZFP41, SGPL1, SLC3A1, ACTR10, CMSS1, HES5, OCSTAMP, MBNL3, TM2D1, TPD52L2, NSF, GEMIN7, SGTA, GNG5, LAIR2, HYLS1, OXGR1, ZNF354A, DUSP23, KCNB2, SPIDR, NEU4, ACADVL, CABP1, FABP1, ADGRD1, SERPINB13, TESK1, RBFOX1, JAK1, TAS2R60, RHOXF1, TSC22D4, MIOS, FOXG1, TRPM8, MCM6, TMEM205, VAMP8, ARFRP1, CELF4, RAI2, ONECUT1, IMPACT, ACP4, PPP1R7, DEFB104B, ANKRD1, ZDHHC3, RAB3IL1, KLHL15, SLITRK5, SCGB1C1, DSCAM, HIGD2A, ADCY5, TES, RUNDC3B, ATP4A, LCMT1, DOCK6, MAP3K3, RGPD3, GAR1, MKKS, GARIN5B, SETBP1, CFAP46, THTPA, PPP1R1A, URGCP, MPC2, CRKL, XRCC5, ANP32B, PTP4A2, FAM20A, ZNF777, HOXA3, TRAK1, NBEAL2, USP13, GATA2, NBPF9
